Paper: PMC6638559
Source: Rummagene, which extracts columns of genes from supplementary tables. Genes are given as human symbols even where the study used another organism, and not in the table's order.

Column: v1.xml-Table_2-Set
Genes (6): C6 C4A C2 C5 C7 C3
